Paper: PMC12221450
Source: Rummagene, which extracts columns of genes from supplementary tables. Genes are given as human symbols even where the study used another organism, and not in the table's order.

Column: main.nxml-Table_4-Gene_symbol
Genes (8): C10orf71 ESPN HEPHL1 POU3F3 SPRY3 SRD5A2 STARD10 WFIKKN1

Column: mmc1.xlsx-H2O2_DMSO-vs-DMSO-diff-p-val-0-gene_id
Genes (172): ABCA4 ABLIM3 AMH ANKRD60 ANLN APC2 ARHGAP11B ARHGAP19 ARHGEF38 ARL2BP ASAH2 ASPM ATP1B4 AURKB BIRC5 BUB1 BUB1B C10orf71 C7 CALHM5 CBLN2 CCNB3 CDH10 CDH20 CDKN2C CELA3B CENPF CENPI CENPL CENPW CEP135 CEP55 CHRM2 CIP2A CIT CKAP2 CSRP3 CTSG CTSK DACT2 DIAPH3 DLGAP5 DLX1 DRP2 ECT2 ELF3 ELFN2 EPHA1 EPHA6 EPX ERCC6L ERI2 ESPN FABP4 FAM20A FAM43B FBXO39 FGD5 FGF14 FOXI3 FOXM1 FUT9 GAS2L3 GCGR GCNA GJB1 GJD3 GNAT3 GPR142 GPR35 GTSE1 H3C10 HEPHL1 HMMR ILDR2 ITGB3 ITGB3BP ITGB4 KCNIP1 KCNK10 KIF11 KIF18B KIF20A KIF23 KIF24 KIF4B KLF2 KNL1 KNSTRN KNTC1 KPNA2 LIME1 LMOD3 LRRTM2 MAS1 MC4R MDGA1 MELK MIOX MKI67 MOS MPZL3 MYADML2 MYBPHL MYOM3 NCAPD3 NCAPG NEK2 NES NOXRED1 NRG1 NRG3 NUSAP1 PARPBP PAX6 PIF1 PIMREG PLA2G4F PLK1 PLK4 PNPLA1 POLQ POU3F3 PPFIA2 PPP1R27 PRC1 PRX PTGER4 RAB3B RACGAP1 RHNO1 RTN4R RUMY1 SERTM1 SGO1 SH2D5 SHCBP1 SIM1 SLC13A3 SLC2A5 SLC4A5 SLIT1 SLIT2 SPAG5 SPON2 SPRY3 SRD5A2 STARD10 STK32A SYT10 TBXAS1 TCF21 TDRKH TECRL TMEM26 TMOD4 TNFRSF14 TNFRSF18 TNFRSF19 TOP2A TPX2 TRAIP TTK TTLL9 UBE2T UBE2U VAV3 VCAM1 WFIKKN1 WNT7A XPNPEP2 ZNF804B
